Paper: PMC12463623
Source: Rummagene, which extracts columns of genes from supplementary tables. Genes are given as human symbols even where the study used another organism, and not in the table's order.

Column: fimmu-16-1637725.nxml-Table_1-Inflammatory_mediator
Genes (5): ICAM1 CXCL12 TLR4 IL6 NLRP3
